Paper: PMC8444155
Source: Rummagene, which extracts columns of genes from supplementary tables. Genes are given as human symbols even where the study used another organism, and not in the table's order.

Column: f1000research-10-65190.nxml--Gene
Caption: and various leukemias. A summary of the genes and their function is provided in **Table 1**  AML specific function of nearby genes that are protected by ecCEBPAFLVCR1PSMC6CMIPGNA13ICAM1PDE4CANKRD27PDXKNLRP3PNPLA3CELSR1PFKFB4COL7A1MED12LGALNTL5TAZ
Genes (15): ANKRD27, CELSR1, CMIP, COL7A1, FLVCR1, GALNTL5, GNA13, ICAM1, MED12L, NLRP3, PDE4C, PDXK, PFKFB4, PNPLA3, PSMC6
